Source: Rummagene, which extracts columns of genes from supplementary tables. Genes are given as human symbols even where the study used another organism, and not in the table's order.

Genes (5): CTCF, ELF1, GBA1, UGCG, ZFX
Column: pbio.3003362.s009.docx-0-S3_Table_List_of_primers_human_used_for_validation_of_endogenous_gene_expression_by_Real-Time_PCR

Paper: PMC12425323
